Gene lists read by software from the paper's tables and supplementary files (Rummagene). Names were converted to human gene symbols, whatever the organism studied; row order is not kept.

Genes (20): ARHGAP11B, ATAD5, CCDC18, CDC7, CELF1, CEP152, CLSPN, DNMT1, ELK4, HCFC1, INCENP, NCAPD3, RBBP6, RBM12B, RIF1, SASS6, TRIM33, TSPAN31, TTF2, ZNF326
Column: 13019_2025_Article_3585.nxml-Table_3-Correlated_Gene

Genes (24): C3AR1, CCR8, CD163, CD19, CD209, CD68, CD84, CD86, CD8A, CD8B, CEACAM3, CSF1R, CSF3R, FCGR3B, FCRL2, FOXP3, FPR1, KIR3DL3, MS4A1, MS4A4A, NCR1, S100A12, SIGLEC5, TBX21
Column: 13019_2025_Article_3585.nxml-Table_4-Gene_markers

Paper: PMC12553164
